Paper: PMC3712543
Source: Rummagene, which extracts columns of genes from supplementary tables. Genes are given as human symbols even where the study used another organism, and not in the table's order.

Column: fonc-03-00184.nxml--Gene_symbol
Caption: Material. For example, a list consisting of genes that are mutated in more than **1**  Four putative melanoma oncogenes and two putative tumor suppressor genes derived from the amalgamated dataCOL14A1THEMISSALL1PAPPASACSNETO1
Genes (6): THEMIS, NETO1, SACS, PAPPA, COL14A1, SALL1

Column: 51894_Print_DataSheet2.XLSX-Main-Mandruzzato_2006_identified_70_genes_associated_with_survival_in_38_patients_with_stage_III_and_stage_IV_melanoma
Caption: Click here for additional data file
Genes (66): CD52, OPN3, TRIM32, AXIN2, PIM2, EFHD1, LTB, JUNB, KMO, CSPG4, RAC2, ITK, GZMK, SOD2, HCLS1, NEO1, PLEK, LAPTM5, DUSP5, SACK1D, BCHE, HLA-DRB4, CHEK1, CST1, BTK, GAS1, CD1D, CD53, HNRNPU, ADAMTS5, LYZ, NCF4, RPRD1A, PRKCE, GJB2, ELF4, PYGL, IL4R, DCT, ARHGAP15, HLA-DRB1, HLA-DRA, DHFR, HLA-DQA1, IGLL1, MCM3, MAPK13, RGS12, MYH10, NLRP1, MYO10, TNFAIP3, STK39, ZMAT3, MPRIP, PARVA, NFKBIZ, CD55, SOX8, MIDEAS, SLC16A1, LYSET, FDFT1, SVIL, BNC2, CD2

Column: 51894_Print_DataSheet2.XLSX-Main-Timar_2010_identified_17_genes_that_were_associated_with_metastasis_by_three_or_four_CDK1_CDC28_only_studies_of_melanoma
Caption: Click here for additional data file
Genes (16): H2AZ2, CDC6, SPP1, AHNAK, S100A2, KRT15, EGFR, PLP1, CKS2, DSC3, CTNNBIP1, CLIC3, AP1S2, CXCL14, WNT5A, BCL2A1

Column: 51894_Print_DataSheet2.XLSX-Main-Nikolaev_et_al_2012_in_7_germline-matched_melanoma_cell_lines_identified_altered_Copy_number_of_45_genes_from_aCGH_and_SNP_arrays_and_transcript_expression
Caption: Click here for additional data file
Genes (45): RAD51D, MAP2K5, CDKN2A, ATR, FANCL, DDB1, MAP2K1, ERCC4, ERCC5, XPA, LRP2, LRP10, MAP2K2, CHEK2, BRIP1, ERCC6, MDM2, NRAS, FAT4, FANCA, LRP1B, ERCC2, PALB2, LRP6, TP53, LRP1, RAD23A, ATM, ERCC1, TP53BP1, MAP3K7, MAP3K15, RB1, BRCA2, CDK4, BRAF, DSC1, XPC, BRCA1, XAB2, FANCI, FANCD2, PTEN, NF1, FANCF
